Paper: PMC9637116
Source: Rummagene, which extracts columns of genes from supplementary tables. Genes are given as human symbols even where the study used another organism, and not in the table's order.

Column: 41467_2022_Article_34116.nxml--Gene
Caption: actionable pharmacophenotypes associated with commonly prescribed drugs were relatively prevalent, irrespective of ancestry (Table **2**)  Identified alleles in pharmacogenes and the carrier frequency of associated actionable phenotypes among Singaporeans in the SG10K_Health cohortCACNA1SCFTRCYP2B6CYP2C9CYP2C19CYP2D6CYP3A4CYP3A5CYP4F2DPYDF5G6PDHLA-AHLA-BIFNL3IFNL4NAT2NUDT15RYR1SLCO1B1TPMTUGT1A1VKORC1
Genes (23): CACNA1S, CFTR, CYP2B6, CYP2C19, CYP2C9, CYP2D6, CYP3A4, CYP3A5, CYP4F2, DPYD, F5, G6PD, HLA-A, HLA-B, IFNL3, IFNL4, NAT2, NUDT15, RYR1, SLCO1B1, TPMT, UGT1A1, VKORC1
